Gene lists read by software from the paper's tables and supplementary files (Rummagene). Names were converted to human gene symbols, whatever the organism studied; row order is not kept.

Genes (21): ATF3 BCL2 BMP2 EFNA3 FOXO1 FOXO3 FRS2 GJA1 IGFBP5 MAP3K9 NLRX1 NUDT1 PAK6 PTEN RAP2C SIRT1 SIRT6 SOX5 TCF7L2 TIMP3 TRIAP1
Column: fcell-13-1683247.nxml-TABLE_1-Direct_target

Paper: PMC12602545
